Paper: PMC4177638
Gene lists read by software from the paper's tables and supplementary files (Rummagene). Names were converted to human gene symbols, whatever the organism studied; row order is not kept.

Column: ijpr-13-769.nxml--Unnamed_1
Caption: mg and drug (25 mg) were kept constant for all the batches or runs (**Table 2**)  Batches for unloaded and loaded Nasal insertsFor loaded nasal insertC1C2C3C4C5C6C7C8C9
Genes (7): C3, C5, C9, C6, C7, C2, C4A
